Source: Rummagene, which extracts columns of genes from supplementary tables. Genes are given as human symbols even where the study used another organism, and not in the table's order.

Genes (7): ADAR, CDH1, DICER1, PCNA, POU5F1, SOX2, VIM
Column: 13046_2019_1300_MOESM5_ESM.xlsx-工作表1-Additional_file_5_Table_S1_The_primary_antibodies_used_in_western_blot
Caption: to an Immobilon-PVDF membrane (Millipore Corporation, Billerica, MA, USA). The membranes were blocked with **5**  Table S1. The primary antibodies used in western blot. (XLSX 34 kb)

Paper: PMC6637647
